Paper: PMC10652788
Gene lists read by software from the paper's tables and supplementary files (Rummagene). Names were converted to human gene symbols, whatever the organism studied; row order is not kept.

Column: DataSheet2.DOCX-2-Genes
Caption: Click here for additional data file
Genes (7): ADA, JUN, PNP, PYGB, PYGL, PYGM, REN
